Paper: PMC5948690
Gene lists read by software from the paper's tables and supplementary files (Rummagene). Names were converted to human gene symbols, whatever the organism studied; row order is not kept.

Column: 12863_2018_Article_620.nxml--gene
Caption: study. Furthermore, we identified five genes related to “abnormal in mammary gland development” (Table **6**)  Genes related to “abnormal of mammary gland development” in the mammalian phenotype database [24] overlapped with milk QTL identified in the present studyCATELF5STK3DGAT1CHUK
Genes (16): EBF1, EPO, ETNK1, FGD2, GC, IRX1, KCNJ2, LMO3, LURAP1L, MGAT1, MKX, RNASEK, S100A12, SHTN1, SLC35F1, STK3

Column: 12863_2018_Article_620.nxml--Gene
Genes (11): CHRM2, CNIH3, EEA1, GC, GLRA1, MGST1, MRPS30, NABP1, NUS1, SEL1L3, UPK1A
